Paper: PMC3348545 (part 1 of 8)
Source: Rummagene, which extracts columns of genes from supplementary tables. Genes are given as human symbols even where the study used another organism, and not in the table's order.

Column: NIHMS263168-supplement-3.pdf-0-Unnamed_5
Caption: genes in WM262 cells, whereas there is minimal binding in WM451Lu cells (Fig. 3c, **Supplementary Tables 1**)
Genes (41): ATG4B, BTNL8, C16orf54, D2HGDH, DTYMK, GABBR1, GOLGA8G, HLA-A, HLA-F, HLA-G, ID2, KIF22, MAS1L, MOG, OR10C1, OR11A1, OR12D2, OR12D3, OR14J1, OR2B3, OR2H1, OR2H2, OR2J2, OR2J3, OR2W1, OR5V1, POLR1H, PPP1R11, RNF39, SCAND3, THAP4, TRIM10, TRIM15, TRIM27, TRIM31, TRIM40, UBD, ZFP57, ZFP62, ZG16, ZNF311

Column: NIHMS263168-supplement-3.pdf-1-TRIM26
Caption: genes in WM262 cells, whereas there is minimal binding in WM451Lu cells (Fig. 3c, **Supplementary Tables 1**)
Genes (43): ABCF1, AIF1, ATAT1, ATP6V1G2, C6orf136, C6orf15, CCHCR1, CDSN, DDR1, DHX16, FLOT1, GNL1, GTF2H4, HLA-B, HLA-C, HLA-E, IER3, LST1, LTA, LTB, MCCD1, MDC1, MICA, MICB, MRPS18B, MUC21, MUCL3, NCR3, NFKBIL1, NRM, POU5F1, PPP1R10, PPP1R18, PRR3, PSORS1C1, PSORS1C2, RPP21, SFTA2, TCF19, TNF, TRIM39, TUBB, VARS2

Column: NIHMS263168-supplement-3.pdf-2-AIF1
Caption: genes in WM262 cells, whereas there is minimal binding in WM451Lu cells (Fig. 3c, **Supplementary Tables 1**)
Genes (45): ABHD16A, AGER, AGPAT1, APOM, ATF6B, BAG6, C2, C4A, C4B, C6orf47, CFB, CLIC1, CSNK2B, CYP21A2, DDAH2, DXO, EGFL8, EHMT2, FKBPL, GPANK1, HSPA1A, HSPA1B, HSPA1L, LSM2, LY6G5B, LY6G5C, LY6G6C, LY6G6D, LY6G6F, MPIG6B, MSH5, NELFE, NEU1, PPT2, PRRC2A, PRRT1, RNF5, SAPCD1, SKIC2, SLC44A4, TNXB, VARS1, VWA7, WHR1, ZBTB12

Column: NIHMS263168-supplement-3.pdf-3-PBX2
Caption: genes in WM262 cells, whereas there is minimal binding in WM451Lu cells (Fig. 3c, **Supplementary Tables 1**)
Genes (51): B3GALT4, BRD2, BTNL2, C20orf96, COL11A2, CSNK2A1, DAXX, DEFB125, DEFB126, DEFB127, DEFB128, DEFB129, DEFB132, GPSM3, HLA-DMA, HLA-DMB, HLA-DOA, HLA-DOB, HLA-DPA1, HLA-DPB1, HLA-DQA2, HLA-DRA, HLA-DRB1, HLA-DRB3, HSD17B8, NOTCH4, NRSN2, PFDN6, PSMB8, PSMB9, RBCK1, RGL2, RING1, RNF208, RPS18, RXRB, SCRT2, SLC39A7, SOX12, SRXN1, TAP1, TAP2, TAPBP, TBC1D20, TCF15, TRIB3, TSBP1, VPS52, WDR46, ZBTB22, ZCCHC3

Column: NIHMS263168-supplement-3.pdf-4-C20orf54
Caption: genes in WM262 cells, whereas there is minimal binding in WM451Lu cells (Fig. 3c, **Supplementary Tables 1**)
Genes (38): ANGPT4, AVP, C20orf141, CPXM1, DDRGK1, EBF4, FAM110A, FASTKD5, FKBP1A, GNRH2, IDH3B, ITPA, MRPS26, NOP56, NSFL1C, OXT, PCED1A, PDYN, PSMF1, PTPRA, RSPO4, SDCBP2, SIRPA, SIRPB1, SIRPB2, SIRPD, SIRPG, SLC4A11, SNPH, SNRPB, STK35, TGM3, TGM6, TMC2, TMEM74B, UBOX5, VPS16, ZNF343

Column: NIHMS263168-supplement-3.pdf-5-C20orf194
Caption: genes in WM262 cells, whereas there is minimal binding in WM451Lu cells (Fig. 3c, **Supplementary Tables 1**)
Genes (38): ADAM33, ADISSP, ADRA1D, ANKEF1, AP5S1, ATRN, BMP2, CDC25B, CDS2, CENPB, CHGB, CRLS1, FERMT1, GFRA4, HAO1, HSPA12B, LAMP5, LRRN4, MAVS, MCM8, PAK5, PANK2, PCNA, PLCB1, PLCB4, PRND, PRNP, PROKR2, RASSF2, RNF24, SHLD1, SIGLEC1, SLC23A2, SMOX, SPEF1, TMEM230, TMX4, TRMT6

Column: NIHMS263168-supplement-3.pdf-6-ANKRD5
Caption: genes in WM262 cells, whereas there is minimal binding in WM451Lu cells (Fig. 3c, **Supplementary Tables 1**)
Genes (44): BANF2, BFSP1, BTBD3, CFAP61, CRNKL1, DSTN, DTD1, DZANK1, ESF1, FLRT3, FOXA2, INSM1, ISM1, JAG1, KIF16B, KIZ, MACROD2, MGME1, MKKS, NDUFAF5, NKX2-2, NKX2-4, OTOR, OVOL2, PAX1, PCSK2, POLR3F, RALGAPA2, RBBP9, RIN2, RRBP1, SCP2D1, SEC23B, SEL1L2, SLC24A3, SLX4IP, SNAP25, SNRPB2, SNX5, SPTLC3, SSTR4, TASP1, XRN2, ZNF133

Column: NIHMS263168-supplement-3.pdf-7-THBD
Caption: genes in WM262 cells, whereas there is minimal binding in WM451Lu cells (Fig. 3c, **Supplementary Tables 1**)
Genes (49): ABHD12, ACSS1, APMAP, BCL2L1, CCM2L, CD93, COX4I2, CST1, CST11, CST2, CST3, CST4, CST5, CST7, CST8, CST9, CST9L, CSTL1, DEFB115, DEFB116, DEFB118, DEFB119, DEFB121, DEFB123, DEFB124, DUSP15, ENTPD6, FOXS1, GGTLC1, GINS1, GZF1, HCK, HM13, ID1, MYLK2, NANP, NAPB, NINL, NXT1, PDRG1, PYGB, REM1, SYNDIG1, TM9SF4, TPX2, TTLL9, VSX1, XKR7, ZNF337

Column: NIHMS263168-supplement-3.pdf-8-PLAGL2
Caption: genes in WM262 cells, whereas there is minimal binding in WM451Lu cells (Fig. 3c, **Supplementary Tables 1**)
Genes (46): ACSS2, ACTL10, AHCY, ASIP, ASXL1, BPIFA1, BPIFA2, BPIFA3, BPIFB1, BPIFB2, BPIFB3, BPIFB4, BPIFB6, C20orf144, CBFA2T2, CDK5RAP1, CHMP4B, COMMD7, DNMT3B, DYNLRB1, E2F1, EDEM2, EIF2S2, EIF6, GGT7, GSS, ITCH, KIF3B, MAP1LC3A, MAPRE1, MMP24, MYH7B, NCOA6, NECAB3, NOL4L, PIGU, POFUT1, PROCR, PXMP4, RALY, SACK1C, SNTA1, SUN5, TP53INP2, TRPC4AP, ZNF341

Column: NIHMS263168-supplement-3.pdf-9-UQCC
Caption: genes in WM262 cells, whereas there is minimal binding in WM451Lu cells (Fig. 3c, **Supplementary Tables 1**)
Genes (38): AAR2, BLCAP, CEP250, CNBD2, CPNE1, CTNNBL1, DLGAP4, DSN1, EPB41L1, ERGIC3, GDF5, GHRH, MANBAL, MROH8, MTCL2, MYL9, NDRG3, NFS1, NNAT, PHF20, RAB5IF, RBL1, RBM12, RBM39, ROMO1, RPN2, RPRD1B, SAMHD1, SCAND1, SLA2, SPAG4, SRC, TGIF2, TGM2, TLDC2, TTI1, UQCC1, VSTM2L

Column: NIHMS263168-supplement-3.pdf-10-KIAA1755
Caption: genes in WM262 cells, whereas there is minimal binding in WM451Lu cells (Fig. 3c, **Supplementary Tables 1**)
Genes (45): ACTR5, ADA, ADIG, BPI, CCN5, CHD6, DHX35, EMILIN3, FITM2, GDAP1L1, GTSF1L, HNF4A, IFT52, JPH2, KCNK15, KCNS1, L3MBTL1, LBP, LPIN3, MAFB, MYBL2, OSER1, PABPC1L, PI3, PKIG, PLCG1, PPP1R16B, PTPRT, R3HDML, RALGAPB, RIMS4, SACK1D, SERINC3, SGK2, SLC32A1, SRSF6, STK4, TOMM34, TOP1, TOX2, TTPAL, WFDC12, WFDC5, YWHAB, ZHX3

Column: NIHMS263168-supplement-3.pdf-11-SEMG1
Caption: genes in WM262 cells, whereas there is minimal binding in WM451Lu cells (Fig. 3c, **Supplementary Tables 1**)
Genes (41): ACOT8, CD40, CDH22, CTSA, DBNDD2, DNTTIP1, ELMO2, EPPIN, MATN4, MMP9, NCOA5, NEURL2, PCIF1, PIGT, PLTP, RBPJL, SDC4, SEMG1, SEMG2, SLC12A5, SLC35H1, SLPI, SNX21, SPATA25, SPINT4, SYS1, TNNC2, TP53TG5, UBE2C, WFDC10A, WFDC10B, WFDC11, WFDC13, WFDC2, WFDC3, WFDC6, WFDC8, WFDC9, ZNF335, ZSWIM1, ZSWIM3

Column: NIHMS263168-supplement-3.pdf-12-ELMO2
Caption: genes in WM262 cells, whereas there is minimal binding in WM451Lu cells (Fig. 3c, **Supplementary Tables 1**)
Genes (39): ADNP, ARFGEF2, ATP9A, B4GALT5, BCAS4, CEBPB, CSE1L, DDX27, DPM1, EYA2, KCNB1, KCNG1, MOCS3, NCOA3, NFATC2, PARD6B, PEDS1, PEDS1-UBE2V1, PREX1, PTGIS, PTPN1, RIPOR3, RNF114, SALL4, SLC13A3, SLC2A10, SLC9A8, SNAI1, SPATA2, STAU1, SULF2, TP53RK, TSHZ2, UBE2V1, ZFP64, ZMYND8, ZNF217, ZNF334, ZNFX1

Column: NIHMS263168-supplement-3.pdf-13-BCAS1
Caption: genes in WM262 cells, whereas there is minimal binding in WM451Lu cells (Fig. 3c, **Supplementary Tables 1**)
Genes (37): APCDD1L, ATP5F1E, AURKA, BMP7, CASS4, CBLN4, CIMIP1, CSTF1, CTCFL, CTSZ, CYP24A1, DOK5, EDN3, FAM209A, FAM209B, GNAS, MC3R, MIMS2, NELFCD, NPEPL1, PCK1, PFDN4, PHACTR3, PMEPA1, PRELID3B, RAB22A, RAE1, RBM38, RTF2, SPO11, STX16, SYCP2, TFAP2C, TUBB1, VAPB, ZBP1, ZNF831

Column: NIHMS263168-supplement-3.pdf-14-PPP1R3D
Caption: genes in WM262 cells, whereas there is minimal binding in WM451Lu cells (Fig. 3c, **Supplementary Tables 1**)
Genes (45): ADRM1, ARFGAP1, ARFRP1, BHLHE23, BIRC7, CABLES2, CDH26, CDH4, CHRNA4, COL20A1, COL9A3, DIDO1, EEF1A2, FAM217B, FNDC11, GATA5, GID8, GMEB2, HELZ2, HRH3, KCNQ2, LAMA5, LSM14B, MRGBP, MTG2, NKAIN4, NTSR1, OGFR, OSBPL2, PPDPF, PSMA7, PTK6, RBBP8NL, RPS21, RTEL1, SLC17A9, SLCO4A1, SRMS, SS18L1, STMN3, TAF4, TCFL5, TNFRSF6B, YTHDF1, ZGPAT

Column: NIHMS263168-supplement-3.pdf-15-ZGPAT
Caption: genes in WM262 cells, whereas there is minimal binding in WM451Lu cells (Fig. 3c, **Supplementary Tables 1**)
Genes (39): ABHD16B, ATP5PF, BAGE, BAGE3, BAGE4, BAGE5, BTG3, C20orf204, C21orf91, CHODL, CXADR, DNAJC5, GABPA, HSPA13, JAM2, LIME1, LIPI, MRPL39, MYT1, NCAM2, NPBWR2, NRIP1, OPRL1, PCMTD2, PRPF6, RBM11, RGS19, SAMD10, SAMSN1, SLC2A4RG, SOX18, TCEA2, TMPRSS15, TPD52L2, TPTE, UCKL1, USP25, ZBTB46, ZNF512B

Column: NIHMS263168-supplement-3.pdf-16-APP
Caption: genes in WM262 cells, whereas there is minimal binding in WM451Lu cells (Fig. 3c, **Supplementary Tables 1**)
Genes (53): ADAMTS1, ADAMTS5, APP, BACH1, CCT8, CFAP298, CLDN17, CLDN8, CYYR1, EPCIP, EVA1C, GRIK1, HEMK2, HUNK, KRTAP11-1, KRTAP13-1, KRTAP13-2, KRTAP13-3, KRTAP13-4, KRTAP15-1, KRTAP19-1, KRTAP19-2, KRTAP19-3, KRTAP19-4, KRTAP19-5, KRTAP19-6, KRTAP19-7, KRTAP19-8, KRTAP20-1, KRTAP20-2, KRTAP21-1, KRTAP21-2, KRTAP22-1, KRTAP23-1, KRTAP24-1, KRTAP26-1, KRTAP27-1, KRTAP6-1, KRTAP6-2, KRTAP6-3, KRTAP8-1, LTN1, MAP3K7CL, MIS18A, MRAP, PAXBP1, RWDD2B, SCAF4, SOD1, SYNJ1, TCP10L, TIAM1, USP16

Column: NIHMS263168-supplement-3.pdf-17-OLIG2
Caption: genes in WM262 cells, whereas there is minimal binding in WM451Lu cells (Fig. 3c, **Supplementary Tables 1**)
Genes (40): ATP5PO, CBR1, CBR3, CHAF1B, CLDN14, CLIC6, CRYZL1, DNAJC28, DONSON, DOP1B, DYRK1A, ERG, ETS2, GART, HLCS, IFNAR1, IFNAR2, IFNGR2, IL10RB, ITSN1, KCNE1, KCNE2, KCNJ15, KCNJ6, MORC3, MRPS6, OLIG1, PIGP, PSMG1, RCAN1, RIPPLY3, RUNX1, SETD4, SIM2, SLC5A3, SMIM11, SON, TMEM50B, TTC3, VPS26C

Column: NIHMS263168-supplement-3.pdf-18-PSMG1
Caption: genes in WM262 cells, whereas there is minimal binding in WM451Lu cells (Fig. 3c, **Supplementary Tables 1**)
Genes (28): ABCG1, B3GALT5, BACE2, BRWD1, C2CD2, DSCAM, FAM3B, GET1, HMGN1, IGSF5, LCA5L, MX1, MX2, PCP4, PDE9A, PRDM15, RIPK4, RSPH1, SH3BGR, SLC37A1, TFF1, TFF2, TFF3, TMPRSS2, TMPRSS3, UBASH3A, UMODL1, ZBTB21

Column: NIHMS263168-supplement-3.pdf-19-PDE9A
Caption: genes in WM262 cells, whereas there is minimal binding in WM451Lu cells (Fig. 3c, **Supplementary Tables 1**)
Genes (46): ADARB1, AGPAT3, AIRE, CBS, CFAP410, CRYAA, CSTB, DNMT3L, GATD3, HSF2BP, ICOSLG, ITGB2, KRTAP10-1, KRTAP10-10, KRTAP10-11, KRTAP10-12, KRTAP10-2, KRTAP10-3, KRTAP10-4, KRTAP10-5, KRTAP10-6, KRTAP10-7, KRTAP10-8, KRTAP10-9, KRTAP12-1, KRTAP12-2, KRTAP12-3, KRTAP12-4, LRRC3, NDUFV3, PDE9A, PDXK, PFKL, PKNOX1, PTTG1IP, PWP2, RRP1, RRP1B, SLX9, SUMO3, TRAPPC10, TRPM2, TSPEAR, U2AF1, UBE2G2, WDR4

Column: NIHMS263168-supplement-3.pdf-20-ADARB1
Caption: genes in WM262 cells, whereas there is minimal binding in WM451Lu cells (Fig. 3c, **Supplementary Tables 1**)
Genes (46): ADA2, ADARB1, ATP6V1E1, BCL2L13, BID, C21orf58, C22orf39, CCT8L2, CECR2, CLTCL1, COL18A1, COL6A1, COL6A2, DGCR2, DGCR6, DIP2A, ESS2, FTCD, GAB4, GSC2, HDHD5, HIRA, IL17RA, LSS, MCM3AP, MICAL3, MRPL40, OR11H1, PCBP3, PCNT, PEX26, POFUT2, POTEH, PRMT2, PRODH, S100B, SLC19A1, SLC25A1, SLC25A18, SPATC1L, TMEM121B, TSSK2, TUBA8, USP18, XKR3, YBEY

Column: NIHMS263168-supplement-3.pdf-21-UFD1L
Caption: genes in WM262 cells, whereas there is minimal binding in WM451Lu cells (Fig. 3c, **Supplementary Tables 1**)
Genes (47): AIFM3, ARVCF, CCDC116, CDC45, CLDN5, COMT, CRKL, DGCR6L, DGCR8, GGTLC2, GNB1L, GP1BB, HIC2, KLHL22, LZTR1, MAPK1, MED15, P2RX6, PI4KA, PPIL2, PPM1F, PRAME, RANBP1, RIMBP3, RTL10, RTN4R, SCARF2, SDF2L1, SEPTIN5, SERPIND1, SLC7A4, SNAP29, TANGO2, TBX1, THAP7, TOP3B, TRMT2A, TXNRD2, UBE2L3, UFD1, VPREB1, YDJC, YPEL1, ZDHHC8, ZNF280A, ZNF280B, ZNF74

Column: NIHMS263168-supplement-3.pdf-22-GNAZ
Caption: genes in WM262 cells, whereas there is minimal binding in WM451Lu cells (Fig. 3c, **Supplementary Tables 1**)
Genes (42): ADORA2A, ASPHD2, BCR, C22orf15, CABIN1, CHCHD10, CRYBB2, CRYBB3, DDT, DDTL, DERL3, GGT1, GGT5, GRK3, GSTT1, GSTT2, GSTT2B, GUCD1, HPS4, IGLL1, LHFPL7, LRRC75B, MIF, MMP11, MYO18B, PIWIL3, RAB36, RGL4, RSPH14, SEZ6L, SGSM1, SLC2A11, SMARCB1, SNRPD3, SPECC1L, SRRD, SUSD2, TFIP11, TPST2, UPB1, VPREB3, ZNF70

Column: NIHMS263168-supplement-3.pdf-23-CRYBB1
Caption: genes in WM262 cells, whereas there is minimal binding in WM451Lu cells (Fig. 3c, **Supplementary Tables 1**)
Genes (36): AP1B1, ASCC2, C22orf31, CABP7, CCDC117, CHEK2, CRYBA4, EMID1, EWSR1, GAS2L1, HORMAD2, HSCB, KREMEN1, LIF, MN1, MTFP1, MTMR3, NEFH, NF2, NIPSNAP1, OSM, PITPNB, RASL10A, RFPL1, RHBDD3, RNF215, SEC14L2, SEC14L3, SEC14L4, SF3A1, TBC1D10A, THOC5, UQCR10, XBP1, ZMAT5, ZNRF3

Column: NIHMS263168-supplement-3.pdf-24-GAL3ST1
Caption: genes in WM262 cells, whereas there is minimal binding in WM451Lu cells (Fig. 3c, **Supplementary Tables 1**)
Genes (41): APOL5, APOL6, BPIFC, DEPDC5, DRG1, DUSP18, EIF4ENIF1, FBXO7, HMGXB4, HMOX1, INPP5J, ISX, LARGE1, LIMK2, MB, MCM5, MORC2, OSBP2, PATZ1, PES1, PIK3IP1, PISD, PLA2G3, PRR14L, RASD2, RBFOX2, RFPL2, RFPL3, RNF185, RTCB, SELENOM, SFI1, SLC35E4, SLC5A1, SLC5A4, SMTN, SYN3, TCN2, TIMP3, TOM1, YWHAH

Column: NIHMS263168-supplement-3.pdf-25-RBM9
Caption: genes in WM262 cells, whereas there is minimal binding in WM451Lu cells (Fig. 3c, **Supplementary Tables 1**)
Genes (45): ANKRD54, APOL1, APOL2, APOL3, APOL4, C1QTNF6, C22orf23, CACNG2, CARD10, CDC42EP1, CIMIP4, CSF2RB, CYTH4, EIF3D, EIF3L, ELFN2, FOXRED2, GALR3, GCAT, GGA1, H1-0, IFT27, IL2RB, KCTD17, LGALS1, LGALS2, MFNG, MICALL1, MPST, MYH9, NCF4, NOL12, PDXP, PICK1, POLR2F, PVALB, RAC2, RBFOX2, SH3BP1, SOX10, SSTR3, TMPRSS6, TRIOBP, TST, TXN2

Column: NIHMS263168-supplement-3.pdf-26-PICK1
Caption: genes in WM262 cells, whereas there is minimal binding in WM451Lu cells (Fig. 3c, **Supplementary Tables 1**)
Genes (44): ADSL, APOBEC3A, APOBEC3B, APOBEC3C, APOBEC3D, APOBEC3F, APOBEC3G, APOBEC3H, ATF4, BAIAP2L2, CACNA1I, CBX6, CBX7, CBY1, CSNK1E, DDX17, DMC1, DNAL4, ENTHD1, GRAP2, GTPBP1, JOSD1, KCNJ4, KDELR3, MAFF, MCHR1, MGAT3, MIEF1, MRTFA, NPTXR, PDGFB, PLA2G6, RPL3, RPS19BP1, SACK1F, SGSM3, SLC16A8, SLC25A17, SUN2, SYNGR1, TAB1, TMEM184B, TNRC6B, TOMM22

Column: NIHMS263168-supplement-3.pdf-27-ST13
Caption: genes in WM262 cells, whereas there is minimal binding in WM451Lu cells (Fig. 3c, **Supplementary Tables 1**)
Genes (49): A4GALT, ACO2, ARFGAP3, BIK, CCDC134, CENPM, CSDC2, CYB5R3, CYP2D6, DESI1, DNAJB7, EFCAB6, EP300, L3MBTL2, MCAT, MEI1, MPPED1, NAGA, NDUFA6, NFAM1, PACSIN2, PHETA2, PHF5A, PMM1, PNPLA3, PNPLA5, POLDIP3, POLR3H, RANGAP1, RBX1, RRP7A, SCUBE1, SEPTIN3, SERHL2, SMDT1, SNU13, SREBF2, SULT4A1, TCF20, TEF, TNFRSF13C, TOB2, TSPO, TTLL1, TTLL12, WBP2NL, XPNPEP3, XRCC6, ZC3H7B

Column: NIHMS263168-supplement-3.pdf-28-SAMM50
Caption: genes in WM262 cells, whereas there is minimal binding in WM451Lu cells (Fig. 3c, **Supplementary Tables 1**)
Genes (44): ALG12, ARHGAP8, ATXN10, BRD1, CELSR1, CERK, CRELD2, DENND6B, FBLN1, GRAMD4, GTSE1, HDAC10, IL17REL, KIAA0930, MAPK11, MAPK12, MLC1, MOV10L1, NUP50, PANX2, PARVB, PARVG, PHF21B, PIM3, PKDREJ, PLXNB2, PPARA, PPP6R2, PRR5, RIBC2, RTL6, SELENOO, SHISAL1, SIRAL2, SMC1B, TAFA5, TBC1D22A, TRABD, TRMU, TTLL8, TUBGCP6, UPK3A, WNT7B, ZBED4

Column: NIHMS263168-supplement-3.pdf-29-SBF1
Caption: genes in WM262 cells, whereas there is minimal binding in WM451Lu cells (Fig. 3c, **Supplementary Tables 1**)
Genes (37): ACAP3, ACR, ADM2, AGRN, APOA1, ARSA, B3GALT6, C1QTNF12, C1orf159, CHKB, CPT1B, HES4, ISG15, KLHDC7B, KLHL17, LMF2, MAPK8IP2, MIOX, NCAPH2, NOC2L, OR4F16, OR4F29, OR4F3, OR4F5, PLEKHN1, PUSL1, RABL2B, SAMD11, SCNN1D, SCO2, SDF4, SHANK3, TNFRSF18, TNFRSF4, TTLL10, TYMP, UBE2J2

Column: NIHMS263168-supplement-3.pdf-30-CPSF3L
Caption: genes in WM262 cells, whereas there is minimal binding in WM451Lu cells (Fig. 3c, **Supplementary Tables 1**)
Genes (44): ACTRT2, ARHGEF16, ATAD3A, ATAD3B, ATAD3C, AURKAIP1, CALML6, CCDC27, CCNL2, CDK11A, CDK11B, CFAP74, CPTP, DVL1, FAAP20, GABRD, GNB1, HES5, MEGF6, MIB2, MMEL1, MMP23B, MORN1, MRPL20, MXRA8, NADK, PANK4, PEX10, PLCH2, PRDM16, PRKCZ, PRXL2B, RER1, SKI, SLC35E2B, SSU72, TAS1R3, TMEM240, TMEM52, TNFRSF14, TP73, TPRG1L, VWA1, WRAP73

Column: NIHMS263168-supplement-3.pdf-31-LRRC47
Caption: genes in WM262 cells, whereas there is minimal binding in WM451Lu cells (Fig. 3c, **Supplementary Tables 1**)
Genes (43): ACOT7, AJAP1, C1orf174, CA6, CAMTA1, CEP104, CHD5, DFFB, DNAJC11, ENO1, ERRFI1, ESPN, GPR153, GPR157, H6PD, HES2, HES3, ICMT, KCNAB2, KLHL21, NOL9, NPHP4, PARK7, PER3, PHF13, PIK3CD, PLEKHG5, RERE, RNF207, RPL22, SLC25A33, SLC2A5, SLC2A7, SLC45A1, SPSB1, TAS1R1, THAP3, TMEM201, TNFRSF25, TNFRSF9, UTS2, VAMP3, ZBTB48

Column: NIHMS263168-supplement-3.pdf-32-CLSTN1
Caption: genes in WM262 cells, whereas there is minimal binding in WM451Lu cells (Fig. 3c, **Supplementary Tables 1**)
Genes (41): AADACL3, AADACL4, AGTRAP, ANGPTL7, CASZ1, CIROZ, CLCN6, CLSTN1, CORT, CTNNBIP1, DFFA, DHRS3, DISP3, DRAXIN, EXOSC10, FBXO2, FBXO44, FBXO6, KIAA2013, KIF1B, LZIC, MAD2L2, MASP2, MFN2, MIIP, MTHFR, MTOR, NMNAT1, NPPA, NPPB, PEX14, PGD, PLOD1, RBP7, SRM, TARDBP, TNFRSF1B, TNFRSF8, UBE4B, UBIAD1, VPS13D

Column: NIHMS263168-supplement-3.pdf-33-AADACL3
Caption: genes in WM262 cells, whereas there is minimal binding in WM451Lu cells (Fig. 3c, **Supplementary Tables 1**)
Genes (34): AGMAT, CASP9, CELA2A, CELA2B, CFAP107, CTRC, DDI2, DNAJC16, EFHD2, FBLIM1, HNRNPCL1, PDPN, PLEKHM2, PRAMEF1, PRAMEF10, PRAMEF12, PRAMEF13, PRAMEF14, PRAMEF15, PRAMEF17, PRAMEF18, PRAMEF19, PRAMEF2, PRAMEF20, PRAMEF4, PRAMEF5, PRAMEF6, PRAMEF7, PRAMEF8, PRAMEF9, PRDM2, SLC25A34, TMEM51, TMEM82

Column: NIHMS263168-supplement-3.pdf-34-FBLIM1
Caption: genes in WM262 cells, whereas there is minimal binding in WM451Lu cells (Fig. 3c, **Supplementary Tables 1**)
Genes (54): ACTL8, AKR7A2, AKR7A3, AKR7L, ALDH4A1, ARHGEF10L, ARHGEF19, ATP13A2, CAPZB, CLCNKA, CLCNKB, CPLANE2, CROCC, EMC1, EPHA2, FAM131C, FBXO42, HSPB7, HTR6, IGSF21, KLHDC7A, MFAP2, MICOS10, MRTO4, NBL1, NBPF1, NBPF10, NECAP2, OTUD3, PADI1, PADI2, PADI3, PADI4, PADI6, PAX7, PLA2G2A, PLA2G2C, PLA2G2D, PLA2G2E, PLA2G2F, PLA2G5, RCC2, RNF186, SDHB, SLC66A1, SPATA21, SPEN, SRARP, SZRD1, TAS1R2, TMCO4, UBR4, UBXN10, ZBTB17

Column: NIHMS263168-supplement-3.pdf-35-CAMK2N1
Caption: genes in WM262 cells, whereas there is minimal binding in WM451Lu cells (Fig. 3c, **Supplementary Tables 1**)
Genes (45): ALPL, ASAP3, C1QA, C1QB, C1QC, CDA, CDC42, CELA3A, CELA3B, CNR2, DDOST, E2F2, ECE1, EIF4G3, ELOA, EPHA8, EPHB2, FAM43B, FUCA1, GALE, HMGCL, HNRNPR, HP1BP3, HSPG2, HTR1D, ID3, KDM1A, KIF17, LDLRAD2, LUZP1, LYPLA2, MUL1, NBPF3, PINK1, PITHD1, PNRC2, RAP1GAP, RPL11, SH2D5, SRSF10, TCEA3, USP48, WNT4, ZBTB40, ZNF436

Column: NIHMS263168-supplement-3.pdf-36-FUSIP1
Caption: genes in WM262 cells, whereas there is minimal binding in WM451Lu cells (Fig. 3c, **Supplementary Tables 1**)
Genes (43): AUNIP, CATSPER4, CD52, CEP85, CLIC4, CNKSR1, CRYBG2, DHDDS, EXTL1, FAM110D, GRHL3, HMGN2, IFNLR1, IL22RA1, LDLRAP1, LIN28A, MACO1, MAN1C1, MTFR1L, MYOM3, NCMAP, NIPAL3, PAFAH2, PAQR7, PDIK1L, RCAN3, RHCE, RHD, RPS6KA1, RSRP1, RUNX3, SELENON, SH3BGRL3, SLC30A2, SRRM1, STMN1, STPG1, SYF2, TMEM50A, TRIM63, UBXN11, ZNF593, ZNF683

Column: NIHMS263168-supplement-3.pdf-37-ARID1A
Caption: genes in WM262 cells, whereas there is minimal binding in WM451Lu cells (Fig. 3c, **Supplementary Tables 1**)
Genes (44): AHDC1, ARID1A, ATP5IF1, CD164L2, DNAJC8, EPB41, EYA3, FAM76A, FCN3, FGR, GMEB1, GPATCH3, GPN2, GPR3, IFI6, KDF1, MAP3K6, MED18, NR0B2, NUDC, OPRD1, PHACTR4, PIGV, PPP1R8, PTAFR, RAB42, RCC1, RPA2, SESN2, SFN, SLC9A1, SMPDL3B, STX12, SYTL1, TAF12, TENT5B, THEMIS2, TMEM222, TRNAU1AP, WASF2, WDTC1, XKR8, YTHDF2, ZDHHC18

Column: NIHMS263168-supplement-3.pdf-38-EPB41
Caption: genes in WM262 cells, whereas there is minimal binding in WM451Lu cells (Fig. 3c, **Supplementary Tables 1**)
Genes (54): A3GALT2, ADGRB2, AK2, BSDC1, CCDC28B, COL16A1, DCDC2B, EIF3I, EPB41, FABP3, FAM167B, FNDC5, HCRTR1, HDAC1, HMGB4, HPCA, IQCC, KHDRBS1, KPNA6, LAPTM5, LCK, MARCKSL1, MATN1, MECR, NHSL3, NKAIN1, PEF1, PHC2, PTP4A2, PTPRU, PUM1, RBBP4, RNF19B, S100PBP, SDC3, SERINC2, SNRNP40, SPOCD1, SRSF4, SYNC, TINAGL1, TMEM200B, TMEM234, TMEM39B, TMEM54, TRIM62, TSLIG1, TSSK3, TXLNA, YARS1, ZBTB8A, ZCCHC17, ZNF362, ZSCAN20

Column: NIHMS263168-supplement-3.pdf-39-HMGB4
Caption: genes in WM262 cells, whereas there is minimal binding in WM451Lu cells (Fig. 3c, **Supplementary Tables 1**)
Genes (52): ADPRS, AGO1, AGO3, AGO4, AIRIM, C1orf122, C1orf216, C1orf94, CDCA8, CLSPN, COL8A2, CSF3R, CSMD2, DLGAP3, DNALI1, EPHA10, EVA1B, FHL3, GJA4, GJB3, GJB4, GJB5, GNL2, GRIK3, INPP5B, KIAA0319L, LSM10, MANEAL, MAP7D1, MEAF6, MNMIP1, MRPS15, MTF1, NCDN, OSCP1, PSMB2, RSPO1, SF3A3, SFPQ, SMIM12, SNIP1, STK40, TEKT2, TFAP2E, THRAP3, TRAPPC3, UTP11, YRDC, ZC3H12A, ZMYM1, ZMYM4, ZMYM6

Column: NIHMS263168-supplement-3.pdf-40-POU3F1
Caption: genes in WM262 cells, whereas there is minimal binding in WM451Lu cells (Fig. 3c, **Supplementary Tables 1**)
Genes (51): AKIRIN1, BMP8A, BMP8B, C1orf50, CAP1, CITED4, CLDN19, COL9A2, CTPS1, EDN2, ERMAP, EXO5, FOXJ3, GJA9, GUCA2A, GUCA2B, HEYL, HIVEP3, HPCAL4, KCNQ4, MACF1, MFSD2A, MYCBP, MYCL, NDUFS5, NFYC, NT5C1A, OXCT2, P3H1, PABPC4, PPCS, PPIE, PPIH, PPT1, RHBDL2, RIMKLA, RIMS3, RLF, RRAGC, SCMH1, SLFNL1, SMAP2, SVBP, TMCO2, TRIT1, YBX1, ZFP69, ZFP69B, ZMPSTE24, ZMYND12, ZNF684

Column: NIHMS263168-supplement-3.pdf-41-ZNF691
Caption: genes in WM262 cells, whereas there is minimal binding in WM451Lu cells (Fig. 3c, **Supplementary Tables 1**)
Genes (40): ARTN, ATP6V0B, B4GALT2, BEST4, C1orf210, CCDC24, CDC20, CFAP57, DMAP1, DPH2, DYNLT4, EBNA1BP2, EIF2B3, ELOVL1, ERI3, HECTD3, HPDL, HYI, IPO13, KDM4A, KIF2C, KLF17, MED8, MPL, MUTYH, PLK3, PTCH2, PTPRF, RNF220, RPS8, SLC2A1, SLC6A9, ST3GAL3, SZT2, TIE1, TMEM125, TMEM53, TOE1, UROD, ZSWIM5

Column: NIHMS263168-supplement-3.pdf-42-MUTYH
Caption: genes in WM262 cells, whereas there is minimal binding in WM451Lu cells (Fig. 3c, **Supplementary Tables 1**)
Genes (49): AGBL4, AKR1A1, ATPAF1, BEND5, CCDC17, CDKN2C, CMPK1, CYP4A11, CYP4A22, CYP4B1, CYP4X1, CYP4Z1, DMBX1, DMRTA2, EFCAB14, ELAVL4, EPS15, FAAH, FAF1, FOXD2, FOXE3, GPBP1L1, KLHL27, KNCN, LRRC41, LURAP1, MAST2, MKNK1, MMACHC, MOB3C, MUTYH, NASP, NSUN4, OSBPL9, PDZK1IP1, PIK3R3, POMGNT1, PRDX1, RAD54L, RNF11, SLC5A9, SPATA6, STIL, TAL1, TESK2, TMEM69, TSPAN1, TTC39A, UQCRH

Column: NIHMS263168-supplement-3.pdf-43-OSBPL9
Caption: genes in WM262 cells, whereas there is minimal binding in WM451Lu cells (Fig. 3c, **Supplementary Tables 1**)
Genes (40): ACOT11, BTF3L4, CC2D1B, CDCP2, COA7, CPT2, CZIB, DIO1, DMRTB1, ECHDC2, FAM151A, GLIS1, GPX7, IFT25, KTI12, LDLRAD1, LRP8, LRRC42, MAGOH, MROH7, MRPL37, NDC1, NRDC, ORC1, OSBPL9, PARS2, PODN, PRPF38A, RAB3B, SCP2, SLC1A7, SSBP3, TCEANC2, TMEM59, TTC4, TUT4, TXNDC12, YIPF1, ZFYVE9, ZYG11B

Column: NIHMS263168-supplement-3.pdf-44-TTC22
Caption: genes in WM262 cells, whereas there is minimal binding in WM451Lu cells (Fig. 3c, **Supplementary Tables 1**)
Genes (48): ALG6, ANGPTL3, ATG4C, BSND, C1orf87, C8A, C8B, CACHD1, CIMAP2, CYP2J2, DAB1, DHCR24, DNAI4, DNAJC6, DOCK7, DYNLT5, EFCAB7, FGGY, FOXD3, FYB2, HOOK1, INSL5, ITGB3BP, JAK1, JUN, KANK4, L1TD1, LEPR, LEPROT, MYSM1, NFIA, OMA1, PATJ, PCSK9, PDE4B, PGM1, PLPP3, PRKAA2, RAVER2, ROR1, SGIP1, TACSTD2, TM2D1, TMEM61, TTC22, UBE2U, USP1, USP24

Column: NIHMS263168-supplement-3.pdf-45-WDR78
Caption: genes in WM262 cells, whereas there is minimal binding in WM451Lu cells (Fig. 3c, **Supplementary Tables 1**)
Genes (36): ACADM, AK5, ANKRD13C, ASB17, C1orf141, CRYZ, CTH, DEPDC1, DIRAS3, ERICH3, FPGT, GADD45A, GNG12, IL12RB2, IL23R, LHX8, LRRC40, LRRC7, LRRIQ3, MIER1, MSH4, NEGR1, PIGK, PTGER3, RABGGTB, RPE65, SERBP1, SLC35D1, SLC44A5, SRSF11, ST6GALNAC3, ST6GALNAC5, TNNI3K, TYW3, WLS, ZRANB2

Column: NIHMS263168-supplement-3.pdf-46-AK5
Caption: genes in WM262 cells, whereas there is minimal binding in WM451Lu cells (Fig. 3c, **Supplementary Tables 1**)
Genes (52): ADGRL2, ADGRL4, BCL10, C1orf52, CCN1, CLCA1, CLCA2, CLCA4, COL24A1, CTBS, DDAH1, DNAI3, DNAJB4, DNASE2B, FUBP1, GBP1, GBP2, GBP3, GBP4, GBP5, GBP6, GBP7, GIPC2, GNG5, GTF2B, HS2ST1, IFI44, IFI44L, KYAT3, LMO4, LPAR3, LRRC8B, LRRC8C, LRRC8D, MCOLN2, MCOLN3, MIGA1, NEXN, ODF2L, PKN2, PRKACB, PTGFR, RPF1, SAMD13, SH3GLB1, SPATA1, SSX2IP, SYDE2, TTLL7, USP33, ZNHIT6, ZZZ3

Column: NIHMS263168-supplement-3.pdf-47-ZNF326
Caption: genes in WM262 cells, whereas there is minimal binding in WM451Lu cells (Fig. 3c, **Supplementary Tables 1**)
Genes (49): ABCA4, ABCD3, AGL, ALG14, ARHGAP29, BARHL2, BCAR3, BRDT, BTBD8, C1orf146, CCDC18, CDC14A, CDC7, CNN3, DBT, DIPK1A, DNTTIP2, DPYD, DR1, EPHX4, EVI5, F3, FNBP1L, FRRS1, GCLM, GFI1, GLMN, HFM1, LRRC39, MTF2, PALMD, PLPPR4, PLPPR5, PTBP2, RPAP2, RPL5, RTCA, RWDD3, SASS6, SLC35A3, SLC44A3, SLC71A1, SNX7, TGFBR3, TLCD4, TMED5, TRMT13, ZNF326, ZNF644

Column: NIHMS263168-supplement-3.pdf-48-CDC14A
Caption: genes in WM262 cells, whereas there is minimal binding in WM451Lu cells (Fig. 3c, **Supplementary Tables 1**)
Genes (39): AKNAD1, AMY1A, AMY1B, AMY1C, AMY2A, AMY2B, ATXN7L2, CDC14A, CELSR2, CFAP276, CLCC1, COL11A1, DPH5, EEIG2, ELAPOR1, EXTL2, FNDC7, GPR88, GPSM2, HENMT1, MYBPHL, NTNG1, OLFM3, PRMT6, PRPF38B, PSMA5, PSRC1, RNPC3, S1PR1, SLC25A24, SLC30A7, SORT1, STXBP3, SYPL2, TAF13, TMEM167B, VAV3, VCAM1, WDR47

Column: NIHMS263168-supplement-3.pdf-49-CYB561D1
Caption: genes in WM262 cells, whereas there is minimal binding in WM451Lu cells (Fig. 3c, **Supplementary Tables 1**)
Genes (42): ADORA3, AHCYL1, ALX3, AMIGO1, AMPD2, ATP5PB, C1orf162, CD53, CEPT1, CHI3L2, CHIA, CIMAP3, CSF1, DDX20, DENND2D, DRAM2, EPS8L3, GNAI3, GNAT2, GPR61, GSTM1, GSTM2, GSTM3, GSTM4, GSTM5, INKA2, KCNA10, KCNA2, KCNA3, KCNC4, KCND3, LAMTOR5, LRIF1, OVGP1, PROK1, RAP1A, RBM15, SLC16A4, SLC6A17, STRIP1, UBL4B, WDR77

Column: NIHMS263168-supplement-3.pdf-50-CTTNBP2NL
Caption: genes in WM262 cells, whereas there is minimal binding in WM451Lu cells (Fig. 3c, **Supplementary Tables 1**)
Genes (47): AMPD1, AP4B1, ATP1A1, BCAS2, BCL2L15, CAPZA1, CASQ2, CD101, CD2, CD58, CSDE1, DCLRE1B, DENND2C, GDAP2, HIPK1, IGSF3, LRIG2, MAB21L3, MAGI3, MAN1A2, MOV10, NGF, NHLH2, NRAS, OLFML3, PHTF1, PPM1J, PTGFRN, PTPN22, RHOC, RSBN1, SIKE1, SLC16A1, SLC22A15, ST7L, SYCP1, SYT6, TAFA3, TENT5C, TRIM33, TRIM45, TSHB, TSPAN2, TTF2, VANGL1, VTCN1, WNT2B

Column: NIHMS263168-supplement-3.pdf-51-WDR3
Caption: genes in WM262 cells, whereas there is minimal binding in WM451Lu cells (Fig. 3c, **Supplementary Tables 1**)
Genes (42): ACP6, ADAM30, ANKRD34A, ANKRD35, BCL9, CD160, CHD1L, FMO5, GJA5, GJA8, GPHRA, GPHRB, HAO2, HJV, HMGCS2, HSD3B1, HSD3B2, ITGA10, LIX1L, NBPF11, NBPF20, NOTCH2, NUDT17, PDE4DIP, PDZK1, PEX11B, PHGDH, PIAS3, POLR3C, POLR3GL, PPIAL4A, PRKAB2, RBM8A, REG4, RNF115, RUMY2, SEC22B, SPAG17, TBX15, TXNIP, WARS2, ZNF697

Column: NIHMS263168-supplement-3.pdf-52-PPIAL4
Caption: genes in WM262 cells, whereas there is minimal binding in WM451Lu cells (Fig. 3c, **Supplementary Tables 1**)
Genes (42): ADAMTSL4, ANP32E, APH1A, ARNT, BOLA1, C1orf54, CA14, CIART, CTSK, CTSS, ECM1, ENSA, FCGR1A, GOLPH3L, H2AC18, H2AC19, H2AC20, H2AC21, H2BC18, H2BC21, H3C13, H3C14, H3C15, H4C14, H4C15, HORMAD1, MCL1, MRPS21, MTMR11, NBPF10, NBPF14, NBPF15, OTUD7B, PLEKHO1, PPIAL4A, PRPF3, RPRD2, SETDB1, SF3B4, SV2A, TARS2, VPS45

Column: NIHMS263168-supplement-3.pdf-53-LASS2
Caption: genes in WM262 cells, whereas there is minimal binding in WM451Lu cells (Fig. 3c, **Supplementary Tables 1**)
Genes (53): ANXA9, BNIPL, C1orf56, CDC42SE1, CELF3, CERS2, CGN, CRCT1, CRNN, FLG, FLG2, HRNR, LCE2A, LCE2B, LCE2C, LCE2D, LCE3A, LCE3B, LCE3C, LCE3D, LCE3E, LCE5A, LINGO4, LYSMD1, MINDY1, MLLT11, MRPL9, OAZ3, PI4KB, PIP5K1A, POGZ, PRUNE1, PSMB4, PSMD4, RFX5, RORC, RPTN, S100A10, S100A11, SCNM1, SELENBP1, SEMA6C, SNX27, TCHH, TCHHL1, TDRKH, THEM4, THEM5, TIPE2, TMOD4, TUFT1, VPS72, ZNF687

Column: NIHMS263168-supplement-3.pdf-54-LCE4A
Caption: genes in WM262 cells, whereas there is minimal binding in WM451Lu cells (Fig. 3c, **Supplementary Tables 1**)
Genes (52): CHTOP, CREB3L4, CRTC2, DENND4B, GATAD2B, ILF2, INTS3, IVL, JTB, KPRP, LCE1A, LCE1B, LCE1C, LCE1D, LCE1E, LCE1F, LELP1, NPR1, NUP210L, PGLYRP3, PGLYRP4, RAB13, RPS27, S100A1, S100A12, S100A13, S100A14, S100A16, S100A2, S100A3, S100A4, S100A5, S100A6, S100A7, S100A7A, S100A8, S100A9, SLC27A3, SLC39A1, SMCP, SNAPIN, SPRR1A, SPRR1B, SPRR2A, SPRR2B, SPRR2D, SPRR2E, SPRR2F, SPRR2G, SPRR3, SPRR4, TPM3

Column: NIHMS263168-supplement-3.pdf-55-C1orf189
Caption: genes in WM262 cells, whereas there is minimal binding in WM451Lu cells (Fig. 3c, **Supplementary Tables 1**)
Genes (34): ADAM15, ADAR, AQP10, ATP8B2, CHRNB2, CKS1B, DCST1, DCST2, DPM3, EFNA1, EFNA3, EFNA4, FLAD1, GBA1, HAX1, IL6R, KCNN3, KRTCAP2, LENEP, LTAP1, MTX1, MUC1, PBXIP1, PMVK, PYGO2, SHC1, SHE, SLC50A1, TDRD10, THBS3, TRIM46, UBAP2L, UBE2Q1, ZBTB7B

Column: NIHMS263168-supplement-3.pdf-56-GBA
Caption: genes in WM262 cells, whereas there is minimal binding in WM451Lu cells (Fig. 3c, **Supplementary Tables 1**)
Genes (44): ARHGEF2, ASH1L, BCAN, BGLAP, CCT3, CLK2, DAP3, ENTREP3, FDPS, GBA1, GLMP, GON4L, GPATCH4, HAPLN2, HCN3, IQGAP3, KHDC4, LAMTOR2, LMNA, MEF2D, MEX3A, MSTO1, NAXE, NES, PAQR6, PKLR, PMF1, RAB25, RHBG, RIT1, RUSC1, RXFP4, SCAMP3, SEMA4A, SLC25A44, SMG5, SSR2, SYT11, TMEM79, TSACC, TTC24, UBQLN4, VHLL, YY1AP1
